Gene lists read by software from the paper's tables and supplementary files (Rummagene). Names were converted to human gene symbols, whatever the organism studied; row order is not kept.

Genes (6): NOTUM OGN IGF1 APOD WIF1 LRP4
Column: fnut-09-960228.nxml--Unnamed_0
Caption: the APOD, OGN, IGF1, LRP4, NOTUM, WIF1, and housekeeping gene β-actin are shown in **Table 1**  Primers used for qRT-PCR for DEGsAPODIGF1OGNLRP4NOTUMWIF1β-actin

Paper: PMC9378869
